Paper: PMC4536102
Source: Rummagene, which extracts columns of genes from supplementary tables. Genes are given as human symbols even where the study used another organism, and not in the table's order.

Column: v1.xml-Table_II-Unnamed_0; v1.xml-Table_III-Unnamed_0
Genes (10): CXCL8, IFNG, IL10, IL2, IL4, IL6, MSR1, RNASEL, TLR4, TNF
